Source: Rummagene, which extracts columns of genes from supplementary tables. Genes are given as human symbols even where the study used another organism, and not in the table's order.

Genes (85): ADAMTS9, ARHGEF40, ASIC3, AXL, BAD, BLM, BTBD18, CACNA1H, CAPZA3, CAV2, CCDC40, CCKBR, CCL18, CCNK, CD1E, DHFR, EBPL, EIF2B5, FRMD7, GRIPAP1, HEMGN, HIF3A, IL18R1, IQGAP1, KIF18A, KRIT1, LY86, LZTS3, MAPK3, MED12, MYADM, MYLK2, NDEL1, NHERF1, NLRC4, NMRK1, NUDT12, NUDT15, PACS1, PARL, PARP10, PCGF6, PCID2, PEX16, PEX19, PHB1, PLAA, PLEKHO2, PML, POLR2G, PPM1D, PPP2R5C, PRKX, PSME2, PTAFR, PTEN, PTPN11, RAB11A, RAB1A, RAF1, RELA, RELN, RING1, ROPN1, RP9, RRN3, SESTD1, SFRP1, SIX4, SLC17A7, SLC44A4, SLIT2, SPHK2, SRP14, STK10, TBX1, TFAP4, TGFB3, TIMP2, TLR9, VIM, VLDLR, WNT9A, ZFP36, ZFP36L1
Column: bt-30-1-98-supple2.xlsx-GO_BP-Unnamed_1103

Genes (84): ABCD3, ADIPOQ, AJUBA, AKAP6, ARHGAP18, ATP5IF1, BCHE, BCL10, BCL3, BRAF, CACNA1G, CCL19, CCNB1, CD2, CEMIP, COL18A1, CSRNP2, CYTL1, DNAH7, DOCK7, EXOSC9, FGFBP1, H3C7, HDAC3, HIP1R, HYAL3, HYCC1, IKZF4, IMPACT, IST1, KAT2B, KAT8, KCNB2, MAGEF1, MAP3K13, MAPK7, MKKS, MRPL20, MYOCD, NR2F1, NRP2, PEX7, PGM2, PLSCR2, POLE3, PPIB, PPP1CA, PPP2R5D, PRKCD, PRTN3, PSMC1, PTAFR, PTCH1, PTGER4, PTPN12, RAB1A, RAB3A, RAD18, RBM22, REST, ROBO3, RP1, S100A14, SAP30, SERPINB9, SLC6A5, SPIRE1, STAR, STX3, SYTL3, TBX2, TGFBR1, TIGD5, TIMP3, TNFSF11, TRA2B, TRPM7, TRPV6, ULBP2, VLDLR, WFS1, XPC, YJU2, ZBTB16
Column: bt-30-1-98-supple2.xlsx-GO_BP-Unnamed_1104

Genes (82): ABCD4, ACP4, ALX1, ARID5B, ATG16L1, AURKAIP1, AZU1, BAIAP3, C1QBP, CADPS2, CAMK2D, CAPG, CATSPERG, CCDC47, CCDC88A, CCL20, CD27, CD3D, CDK5R1, COX7A2L, CUL7, DCLK3, FAM110C, FAM3A, FGGY, FOXH1, HDAC3, HERC1, HINT2, IFT46, IKZF5, IL26, ITCH, KAT2B, LAMTOR3, LGALS14, LIMD1, MAP4K2, MAPK13, MYLK3, NOD2, NR2F2, ORAI3, PEX13, PLSCR3, POLA1, PPFIA1, PPP2R5E, PRKAG1, PRKCE, PRRX1, PTEN, PTGIR, PTH, RAB3B, RAP1A, REC8, RET, RNF20, ROCK2, RP2, SEMA5A, SERPINB13, SMPD3, SNRK, SOCS2, STAT3, STX4, SYTL4, TBX5, TGFBR2, TMEM176A, TRIM25, TRPM4, ULBP1, VANGL2, WEE1, WNT1, WNT4, XPO1, YBX3, ZFP36L1
Column: bt-30-1-98-supple2.xlsx-GO_BP-Unnamed_1105

Genes (85): ALDH1A2, AP3D1, ARFGAP1, ARFGEF3, ATP5IF1, BCAS3, BCL6, BMF, CACNB3, CAPN2, CCL21, CD36, CHRNA10, CNOT12, COPS3, CPAP, CPEB1, DDX23, DNAJC5, DOCK8, DPH6, ENY2, FOXH1, H4C15, IFIH1, IPO9, KAT2B, LONP2, MAP2K3, MBD2, MCEE, MMGT1, NBDY, NCAPG2, NHERF1, NKX2-1, NKX2-4, NR1I2, PER2, PEX2, PF4, PIK3CA, POLB, POLR2H, PPP6R3, PRKCE, PROP1, PSAP, PSMC2, PSMF1, PTGER2, PTGER4, PTGIS, PTGS2, PTPRA, QRSL1, RAB5A, RAC1, RAP1B, RGS2, RMND1, RPGR, RSAD2, SFRP2, SHANK3, SLA2, SLC12A6, SOCS1, SRGN, STAT3, STAT5B, STXBP1, SYT12, SYTL5, TBXA2R, TCIM, TFPI, THBS1, TLR9, WNT1, WNT5A, WNT5B, XRCC2, ZEB2, ZMYM4
Column: bt-30-1-98-supple2.xlsx-GO_BP-Unnamed_1106

Genes (81): ABHD1, ACOXL, ACTL8, ADIPOQ, ANGEL2, AP1AR, CAMK2N2, CBX8, CCL22, CD3E, CDC123, CDK5R2, DET1, DIABLO, DOK5, FBXW7, FXR2, GAB2, HOMER3, INAVA, LAX1, LDB1, MAP2K4, MAP2K6, MEIS3, MFF, NDC1, NDFIP1, OPN1SW, PAX8, PDE5A, PEX5, PF4V1, PICK1, PID1, PIK3CB, PLCZ1, POLD1, POLR2K, PPP1R14C, PPP2R2D, PROS1, PSMC3, PTBP1, PTGS2, PTPRE, RAB17, RAD23A, RAPSN, RBM15, RHEB, S100A14, SCARB1, SHANK3, SHC1, SLC17A6, SLC22A6, SLC30A10, SMC1A, SMDT1, SPHK1, STAT5B, STC1, STXBP3, SYDE1, SYT7, SYTL2, TCF4, TGFB1, TGIF2, THY1, TLE1, TREM2, TSLP, USP26, WNT10B, WNT2, WNT3A, XRCC3, ZMYM3, ZMYND15
Column: bt-30-1-98-supple2.xlsx-GO_BP-Unnamed_1107

Genes (81): ACVR1, APLN, APOLD1, BANK1, BEX4, BSG, C15orf62, CACNA2D4, CAPN3, CARD9, CAT, CCL23, CCNB3, CD36, CD3G, CFHR5, DEF8, DMAC2, EBF2, EIF2AK2, ELL, FATE1, HAND1, HES6, IL17RB, IL1R2, KCTD10, KIZ, LITAF, LRSAM1, MAF1, MAPKAPK5, MFF, MID1IP1, PAG1, PEA15, PEF1, PER2, PFN1, PICK1, PIM1, PLAA, PLSCR4, POLD2, POLR2D, POLR2L, PRKCA, PSEN1, PSMC4, PTEN, PTK2, PTPRK, RAB6A, RAF1, RARA, RHOBTB1, RIT2, RNF2, RPE65, SEMA4C, SLC60A2, SPHK1, SQSTM1, STAT6, STK3, TCF3, TGFB1I1, TIAM1, TLE2, TOMM22, TSPYL5, TUT1, UEVLD, VPS4B, WDR11, WNT3, WNT3A, XBP1, YWHAE, ZMYM6, ZNF598
Column: bt-30-1-98-supple2.xlsx-GO_BP-Unnamed_1108

Genes (80): AKAP6, ANO2, BAAT, BACH2, BAG5, BCL6, BCR, BST1, CAPN6, CCL24, CCNA2, CD27, CDC16, CEP192, CLDN1, CNOT12, CNOT9, CSRNP1, DIXDC1, DNAJC3, DRGX, DUS2, FGD6, GDF15, GDPD2, GRAMD1B, IL33R, ITLN1, KLHL6, LBH, MACROH2A2, MARCO, MOCOS, NHERF1, OLAH, PAPOLG, PFN2, PIAS1, PIGO, PIK3CD, PKN2, POLE, POMC, PPP1R14A, PRDM11, PRKCH, PROX1, PSEN2, PSMC5, PTGFR, PTGS2, PTPRN, RAB27A, RAF1, RALB, RARG, SBF2, SEMA3B, SETMAR, SLC24A1, SLF2, SOCS3, SOX18, SPOP, SQSTM1, STK4, SYNJ2BP, TAX1BP1, TBPL1, TGFB2, TIMP2, TLE3, TRIM11, TRPA1, WNT5A, XPO1, YWHAG, ZFP36L2, ZMYM5, ZNF282
Column: bt-30-1-98-supple2.xlsx-GO_BP-Unnamed_1109

Genes (79): ACTA1, ADAMTS12, ATAD2B, ATG3, ATP6V0E1, ATP6V1G1, AURKA, B2M, BAG2, BAG4, CABP1, CAMK2N2, CAPZA1, CASP8, CCL25, CCNB1, CCNC, CCT6A, CDK10, CEP295, CEP72, COX5A, CPNE1, CUEDC2, DDX21, DEPDC1B, EED, GPAT3, GSTO1, HDAC8, IL36G, IMPACT, KCNAB3, MKKS, MRPS11, MTDH, NAE1, NEMF, NIF3L1, ODAD2, OTULIN, PGF, PHF6, PIK3CG, PLPPR4, POLE2, POLR2G, PPP1R9A, PRKCI, PROC, PSMC6, PSMG2, PTCD3, PTGIR, RAB27B, RAP1A, RASGRF1, RASIP1, RBM38, RFK, RNF125, RPL38, RPTOR, SETSIP, SFPQ, STK10, SYK, TANC1, TGFB3, TGIF2, TLE4, TLR3, TRIM15, TRPC7, TXNDC5, VPS35L, WNT6, YWHAB, ZNF16
Column: bt-30-1-98-supple2.xlsx-GO_BP-Unnamed_1110

Genes (78): ACER3, ADAM17, AIM2, BCAR1, BCL7A, BHLHE40, BMERB1, CACNG8, CAPZA2, CBFA2T2, CCNA2, CD247, CD36, CDYL, CRTAM, CXCL6, CYTL1, DNAI2, EPPIN, FERMT1, FERRY3, FIG4, FOXH1, GMFG, GTPBP1, IL21, INTS13, LEFTY2, LIME1, MBD2, MKNK1, MMS19, MRPS9, NDRG2, NEURL1, NR0B2, PBK, PCGF2, PGK2, PICALM, PIK3R1, PKN1, PLCD4, POLG, POU1F1, PRKCB, PSMA6, PSMD1, PTK2, PTK6, RAB5C, RASGRF1, RIPK1, RNF6, RPS6KB1, SCGB3A1, SEMA5A, SHH, SHQ1, SLC33A1, SLC7A10, SOX6, SSH2, STK11, TCF7L2, TESC, TLR3, TLR4, TOMM22, TSPAN14, TTYH2, TYW2, USP44, VANGL1, WDR77, WFDC1, WNT7A, YWHAZ
Column: bt-30-1-98-supple2.xlsx-GO_BP-Unnamed_1111

Genes (81): ABHD10, ACVR1, ACVR2A, ADAM9, ADTRP, ARHGAP44, AURKC, AVPR2, AXL, BDKRB1, BRMS1L, CACNG7, CACNG8, CAPZB, CAST, CAV1, CCNA1, CD4, CENPQ, CNTN2, CXCL11, CYTL1, DHX58, GOLGA6B, GOPC, HAND2, HAP1, IFT20, IL36G, KRTAP1-3, KYNU, LGMN, MACROH2A1, MAVS, MRPL1, MRPL20, NDRG2, NIF3L1, NOG, NR1D1, NUCKS1, PARP16, PDCD5, PHOX2B, PIAS1, PIN1, PLXNA3, POU2AF1, PPP1CC, PPP1R14A, PRKAA1, PRKD1, PSMC1, PSMD2, PXN, RAB25, RAC1, RAP1B, ROCK1, SCIN, SERPINE2, SFRP1, SFXN5, SGK1, STX4, STX8, TCIM, TGFBR1, TLR4, TMSB4X, TOP3B, UNC93B1, USP42, VPS35, WDR35, WNT4, WNT7B, YTHDC1, ZBTB17, ZEB1, ZFP36
Column: bt-30-1-98-supple2.xlsx-GO_BP-Unnamed_1112

Genes (81): ACKR3, AKAP5, ALG10, ASCL5, ATG16L1, BBS2, BIRC6, BTRC, CACNG7, CARMIL1, CASP1, CCNB1, CD4, CD40, CHD1L, CHD7, CLOCK, CXCL5, DHX29, DNAAF2, EDEM2, F2RL3, FUBP3, GOPC, H3C7, HRH4, IRX3, ITGB1BP1, ITM2B, KATNAL2, KCNK6, KIF14, KMT2E, KRTAP1-1, LGMN, LMO3, LTB4R2, MAPKAPK5, MLST8, MRPL44, MTG1, MTUS1, NCK2, NEURL1, ODAM, PHLDB2, PIK3C2A, PIP, POMC, PPP2R3C, PRKCD, PSMD3, PTH, PTK2, PTK7, PTTG1IP, RAC2, RAP2A, RHBG, RNF112, ROBO1, RORB, RS1, SH2D2A, SH3BP5, STK16, STRADB, STXBP1, TBCD, TCAP, TCF12, TEKT3, TERF2IP, TGFBR2, TNF, TNFRSF14, TRIM56, TSPAN6, WNT8A, WRNIP1, ZNRF3
Column: bt-30-1-98-supple2.xlsx-GO_BP-Unnamed_1113

Genes (83): ACTL6A, ARHGAP24, ASPDH, ATAD2B, ATP13A1, BDNF, BIN3, BSG, BTG1, CACNG6, CAMK2N1, CAMP, CD5, CDC14B, CIAPIN1, CTR9, DHX33, DOT1L, EIF2AK3, EPPK1, FEZF2, GSTO1, H2AC11, H3C7, HEG1, IL26, KMO, KREMEN2, LACRT, LTB4R2, MESP1, MMP20, NOL6, NOLC1, NUP107, NUP133, OTULIN, OVOL2, PCNP, PDE4DIP, PIK3C2B, PITX3, PLXNA4, POMC, POU2F1, PPP1R9A, PPP2R1A, PRDX2, PRSS3, RAB11B, RAF1, RAP2B, RIPK2, RNF14, ROBO2, ROCK2, RORC, SCARB2, SERAC1, SFRP2, SH3GL2, SHARPIN, SHOX, STARD13, STXBP2, SYBU, TGFBR3, TIMELESS, TMIGD3, TMSB4X, TNNT2, TRIM25, TRPV4, ULK4, UNC79, USP48, WASL, WDFY1, WDR1, WIPI1, WNT8B, XCL1, ZNF207
Column: bt-30-1-98-supple2.xlsx-GO_BP-Unnamed_1114

Genes (83): ABCC8, AGK, APPL2, AVP, BBS4, BRSK2, BTG2, BTK, CABP1, CACNA2D2, CAPN1, CAV1, CCL28, CCNC, CD6, CDC14A, CDC42, CDC73, CHD7, CHMP1B, CPA6, CREB3L1, CSDE1, CX3CL1, DNAJC10, ENOSF1, FER1L5, H2BC11, HEG1, HOMER1, ITM2A, KIDINS220, KLF4, KRI1, KRTAP9-9, LCOR, LPIN2, LYAR, MASP1, MYADM, NAF1, NMUR2, NUF2, PDPR, PIGY, PIK3C2G, PKHD1, POU2F2, PRKCE, PRKCZ, PRKDC, PSMC5, PTGS1, PTN, RALA, RARRES2, RHBDD1, RNF7, ROCK1, RPH3AL, RPL10, RUVBL1, S100B, SENP2, SH3RF1, SHC1, SLC44A2, SMYD3, SOX7, SRSF6, STXBP3, TAF7L, TECTA, TESC, TGS1, TH, TNF, TNFRSF18, TNFRSF19, TP73, TRPV4, WNT10B, WNT3A
Column: bt-30-1-98-supple2.xlsx-GO_BP-Unnamed_1115

Genes (82): AGGF1, AIF1L, AKAP6, ALMS1, ATXN1, AVEN, BCL2, BCL2L12, BST1, BTG2, CAV3, CCRL2, CD68, CDC50A, CDH1, CDK10, CLINT1, COL20A1, CREB3L2, CXCL12, DOK5, EPX, FASTKD4, FMNL3, GAR1, GORASP1, GPRC5D, GRAMD1A, H1-10, ISG15, KLHL12, KLK7, KRTAP4-6, LAMTOR1, LANCL2, MAP3K13, MAPK8IP1, MAVS, NAGK, NCOA1, NFKBIZ, NKX6-2, NLGN4X, OGFOD1, OTOP2, PAK6, PHOX2B, PIK3CA, PIK3R3, PLAGL1, PMPCB, POR, POU3F1, PRDM12, PRKACA, PSMD4, PTGS2, RAB20, RALB, RCC2, RELN, RNF128, ROM1, RPS3, RPS6KA4, RPS6KA5, RRAGD, SAMD4B, SEMA5A, SH3BP5, SMURF1, SYCP1, TAOK2, TEK, THBS1, TMEM63C, TNFAIP1, TNFRSF11A, TPD52L1, UPF3B, UQCC2, WNT11
Column: bt-30-1-98-supple2.xlsx-GO_BP-Unnamed_1116

Genes (80): AKIRIN2, ANKRD50, ATG5, ATP6V1E2, ATXN7, CASP4, CASS4, CAV2, CCND2, CCNE1, CUL3, DNAL1, DYSF, EIF4E2, EXOC1, GPAM, HCN3, HIF1AN, HTRA1, INTS3, IPPK, JPH2, KIRREL1, KRTAP2-1, LGR6, LHX4, LIPF, LY6G6D, MAPK1, MAPKAPK2, MFHAS1, MUL1, NLRP2, NPEPPS, NPFFR1, NUP93, PIH1D1, PIK3CB, PIWIL2, PLAGL2, POU1F1, POU3F2, PRTN3, PSMD5, PSMF1, PTHLH, PTK6, RAP1A, RAPGEF2, RGS2, RNF103, RORA, RPTOR, SASH3, SELENOS, SFTPD, SH2D2A, SHH, SKIC3, SLC38A5, SLIT2, SMPD3, SOCS1, STC2, SUPT20H, SUPT6H, TBXT, TERT, TFE3, THRA, TIGAR, TNFAIP3, TNFRSF10B, TNFSF18, TPM1, TRPV4, TUBA1A, VPS25, WNT2B, ZNF804A
Column: bt-30-1-98-supple2.xlsx-GO_BP-Unnamed_1117

Genes (80): ACVR1, AKAP5, ATG5, ATP6V1F, ATR, AZU1, BAG4, BMP4, CALCA, CAMK1D, CASP5, CAV3, CBFA2T3, CCDC88A, CDK5R2, CPLX3, CPNE6, DGKZ, EOMES, EPPIN, ERVH48-1, FEM1A, GJC2, GMNC, GPAM, HDAC9, HGS, IFT122, MAPK3, MAPKAPK2, MCU, MIOX, MKKS, MMP26, MYLK3, NPVF, PIK3CD, PIWIL1, PLAUR, POU3F3, PPP2R3C, PRKACA, PTK6, RAP1B, RBM15, RGS4, RIF1, RORB, RPS14, RPS6KA4, SART3, SCN1A, SEMA6A, SENP2, SGTA, SLBP, SLC25A27, SNX6, SOCS5, SRBD1, SURF4, TAC1, TFAP2A, TFRC, THOC2, THRB, TIGAR, TLN2, TNFRSF10A, TNKS, TNR, TNRC6C, TRAF2, UQCC1, USP7, VMA22, WNT9A, WWC3, XRN1, ZC3H8
Column: bt-30-1-98-supple2.xlsx-GO_BP-Unnamed_1118

Genes (79): ACTB, ADGRL4, AKIRIN1, APPL2, ARHGAP15, ARHGAP18, AUNIP, AURKB, AZU1, BAG3, BAG5, BST2, BTRC, CAMK1D, CARD18, CARMIL1, CBL, CCNH, CCNK, CD19, CD248, CDK1, CDK13, CEMIP, CLEC7A, COX19, CRTC3, CTDP1, DGKE, DPH7, ECRG4, EPB41L4B, HSFY1, IFT80, IWS1, JAM3, KLF10, LIN37, MAP3K14, NCOA3, NLE1, NPS, PARP9, PID1, PIK3CG, PLCG1, POU2AF1, PPP2R5B, PSEN1, PSMD7, PTPN1, QDPR, RAB7A, RBM3, RIOK2, RNF8, ROCK2, RP1, RPS27A, SCN1B, SHOX2, SLC30A10, SLC39A10, SLC4A7, STARD13, SULF2, TACR2, TAOK1, TBC1D10A, TENM3, TFRC, TGFB1, TIFA, TM9SF4, TPT1, TRAF6, WNT9B, ZDHHC4, ZGPAT
Column: bt-30-1-98-supple2.xlsx-GO_BP-Unnamed_1119

Genes (79): ARRDC3, AVPR1A, BAG4, BAZ1B, BPIFB1, BRF2, C2CD5, CAPN1, CBL, CBLB, CCND1, CCND3, CCNT1, CDC50A, CHRNA9, CKAP5, CLDN1, CNOT8, COL23A1, CREB3L1, CREB3L2, CRISPLD2, CXCR5, CYP26B1, DGKD, DHX29, DLL4, ERGIC1, ESPN, FGF18, FNDC4, IL25, ITFG2, KCNG4, KLF11, KLHL9, MAPK8, MAPK8IP1, MIS12, NHERF1, NIPAL3, NLRX1, PCID2, PCYOX1L, PHIP, PIK3R1, PIP5K1A, PLK1, PRKAA1, PSG1, PSMD8, PTPN2, RAB13, RAB3D, RAP2B, RBM23, RGL3, RHAG, RPE65, RREB1, RTN4, RUFY2, SCGB3A1, SCN2A, SEMA6A, SLC4A8, SOCS3, SYVN1, TAC3, TGFB1, TGFB1I1, TIA1, TMX3, TP63, TRAF2, TSC1, UBE3C, VAMP2, XBP1
Column: bt-30-1-98-supple2.xlsx-GO_BP-Unnamed_1120

Genes (78): ADIPOQ, ASIC3, BAG2, BANK1, BCL2, BECN1, C2CD2L, CAPNS1, CCDC8, CCNE1, CD14, CD28, CDK5RAP2, CUL4B, CYP4F2, DALRD3, DLG5, DYNLL1, EDEM1, FMNL3, GLIS2, HYAL2, IQGAP1, ITCH, ITLN1, KNSTRN, MAPK11, MAPK4, MYOM2, NCOA5, NIBAN2, OTULIN, PAK5, PIK3R2, PIP5K1A, PKN1, PLSCR1, PMPCB, POU2F1, POU4F1, PPP2R5B, PPP6R3, PRKAA2, PRKCD, PSEN1, PSG2, PSMF1, PTPN6, RAB22A, RAD51, RARRES2, RBP4, RGN, RHCE, RIOX1, RNPEPL1, RPL24, RXRA, SCN3A, SCYL2, SELENON, SH3RF1, SIAH1, TACR1, TGFB1I1, TGFB2, TIAL1, TMCO1, TOMM20, TRIR, TSC1, TSC2, TWF1, VAMP7, VPS26A, XK, ZNF655, ZNF835
Column: bt-30-1-98-supple2.xlsx-GO_BP-Unnamed_1121

Genes (79): AIDA, ALG2, ANKRD27, ARID1A, ATAD3B, ATP6V0D1, ATP6V1G1, ATR, AVP, BARHL1, BCHE, BRIX1, C5, CCDC8, CCNF, CCNT2, CCRL2, CD19, CDC5L, CUL4A, DARS2, DDA1, EPS8L2, FNIP2, FXR2, GALNT4, GMFG, GOSR2, HES7, HYAL2, KCNB2, LATS1, LIN28A, LPIN3, MCOLN1, MUC13, MYDGF, MYLK3, NABP2, NAF1, NKX2-1, NRP1, PIN1, PKIA, PLAA, PMAIP1, POU2F2, POU4F2, PPP1R9A, PRC1, PRKAB1, PRKCA, PRKD1, PSMD10, PSMD9, PTGS2, PTPN11, PUM1, QKI, RALGAPB, RDX, RELA, RGS18, RHD, RYK, S100A1, SCN3B, SCN4A, SYK, TACR3, TESPA1, TGFB2, TGFBI, TMEM100, TNKS, TRIB3, TRPV4, TSC2, YWHAG
Column: bt-30-1-98-supple2.xlsx-GO_BP-Unnamed_1122

Genes (80): AGPS, AIP, ASH1L, ATP10A, ATP5MF, AVPR1B, AXIN2, B4GALT2, BCL11B, BDNF, BECN1, BRINP2, CASP8, CD83, CDKL2, CFLAR, CHD8, CPLX3, CUL3, DCP1A, DHX34, DSCC1, EGLN1, EIF2AK3, ELP3, FCHSD2, FOXP2, FZD3, GID4, HGS, IFT22, JCAD, KIF20B, MAPK9, MLIP, MTDH, NSFL1C, OBSCN, ORAI3, OTUB1, PEF1, PELI1, PITX2, PLA2G6, PML, PNPO, POU3F1, PRKAB2, PRKCB, PTK2, RAN, RBM22, RC3H2, RELA, REN, RGPD8, RPS6KA5, S100A11, SCG5, SCN5A, SKIL, SLAMF7, SLAMF8, SLC25A19, SLC39A13, SLURP1, SMARCA5, SMURF1, SUCNR1, TAC1, TAF4, TBC1D4, TBL1Y, TGFB3, TGFBR2, TLR4, TMEM59, TNK1, TSG101, YWHAH
Column: bt-30-1-98-supple2.xlsx-GO_BP-Unnamed_1123

Genes (78): ACVRL1, ADAM17, AKAP12, ASH2L, ATP8B2, B2M, BAG5, BAK1, BMP2, BYSL, C5AR1, CBLN1, CCND1, CCNG1, CD22, CDC6, CLDN1, CRADD, CUL2, DYRK1B, EED, EIF4E2, FZD1, HDAC3, HERPUD1, IL20RA, ITGB1BP1, ITSN1, JPH2, KATNAL1, KDM2B, MACROH2A1, MAGT1, MAPK10, MAPK6, MAVS, MFN1, MIS18BP1, MMGT1, MMRN2, MRPS18A, NOG, NR2E1, P2RY12, PBK, PCID2, PDCL3, PHF23, PLA2G1B, POU3F2, POU3F3, POU4F3, PPP2CA, PPP3CA, PRKCE, PRR5, PSMD10, PTPN1, RANGAP1, REST, RHOBTB1, RNASEL, RNF112, S100A6, SALL2, SCN7A, SEMA3G, SH3RF1, SIX1, SLC39A10, SLC45A3, SYDE2, TAF4B, TGFBR1, TULP3, VPS35, VPS9D1, ZP4
Column: bt-30-1-98-supple2.xlsx-GO_BP-Unnamed_1124

Genes (80): AGAP5, APOL1, ARFGAP1, ATP10D, ATRX, BAD, BAG2, BAG6, CACNA2D4, CCNG2, CD14, CD27, CDC23, CLDN5, COL23A1, CUL1, DDR1, DHRS3, DTNBP1, ERI3, FAM3B, FZD4, GABBR2, GNL3L, GPR135, GRHL2, HJURP, HNF1A, IARS2, IL33, IMPACT, ISL2, KSR1, LDB2, LMO3, LOXL3, MAPK7, MBNL3, MEAK7, MRPS10, NR1H4, NTN1, PAK6, PDGFC, PELI1, PLAT, POU3F3, PPP1R1B, PPP2R1A, PRAM1, PRKAA1, PSG3, PSMD10, PTN, PTPN11, PYGO2, RAB36, RAP1A, RBP4, RET, RFX3, RIPK1, RNF5, ROCK2, S100A8, SALL1, SCN8A, SIX3, SKP1, SLC46A2, SMDT1, SMN1, SNAP91, TARBP2, TGFBR2, TGM2, TNFSF14, TWIST1, USP34, XPO5
Column: bt-30-1-98-supple2.xlsx-GO_BP-Unnamed_1125

Genes (80): ADAM15, AIMP1, ANTXR1, AXL, CAMSAP3, CBX2, CCK, CCNH, CCS, CCT6A, CD44, CD81, CEMIP, CLCA2, CLEC3B, CLEC6A, COG6, DOCK5, DUSP22, EDEM2, EED, EGLN1, FBXL15, FZD6, GMFG, HAMP, HAND2, HELZ2, IL33, IMPACT, LGR4, LPAR2, LRP8, MAP2K1, MAPK13, MYOM2, NADSYN1, NHERF1, NIBAN2, NLRC5, NT5C1A, NUP155, P2RY12, PINK1, PLAU, POU4F1, POU5F1, PRKAG1, PRKCZ, PSMA1, PSMD11, PSMF1, PTEN, PTPN2, PTPRC, RAB6C, RAP1B, REN, RFPL1, RGS4, S100A9, SCN9A, SECISBP2, SKI, SLC39A10, SLC5A7, SLIT2, SMG8, SMN2, STAP2, SV2A, TBP, TCF3, TGFBR3, THBS1, TNFRSF14, TNFRSF4, TXK, USP10, VPS11
Column: bt-30-1-98-supple2.xlsx-GO_BP-Unnamed_1126

Genes (81): ADAMTS9, ATRX, AVPR2, BAG1, BCL11B, BEND3, BMP2, BRCC3, BTG2, CASTOR2, CATSPERG, CD101, CD34, CDH1, CDK5R1, COX5A, CPNE6, CYCS, DEGS1, EIF4A3, ELMOD3, ERBIN, FADD, FAR2, FNIP1, FOXJ2, FXR2, FZD7, G3BP2, HRK, INO80, ITGB1BP1, KCNK15, KIRREL1, KLHL13, MACROH2A1, MAP2K1, MAP2K2, METTL16, MYLK3, NMI, PCGF1, PECR, PLAUR, PLCH2, PLEKHG2, POU4F2, PPP6C, PRKAA2, PRKAR1B, PRMT9, PSMD12, PTAFR, PTPRJ, RALGAPA2, RARA, REST, RIPK2, RIT2, S100B, SATB1, SCN10A, SEC24C, SEMA4G, SLAMF1, SLC24A1, SNRNP70, STX7, TBC1D14, TBX19, TBX3, TCF7, THBS1, THBS2, TMLHE, TNF, TXN, USP38, UXT, WWC2, ZC3HAV1
Column: bt-30-1-98-supple2.xlsx-GO_BP-Unnamed_1127

Genes (81): ACKR3, ADAMTSL3, ALS2, ANTXR1, ATXN1, BAD, BCL3, CASP9, CAV1, CD28, CD44, CD63, CDC50A, CDY1, CREB3L1, CXCR4, DRC1, EGLN1, EPPK1, EXOC4, FSD1, FTO, GCC2, GPBP1, H4C15, HCN2, INA, KDM3A, MACROH2A2, MAP2K3, MAP2K6, MAPK1, MOSMO, NAT10, NCOA5, NCOR1, NDRG2, NDUFAF2, OR1D4, PAF1, PAN2, PLCG1, POLB, PPARG, PPM1F, PPP2R5A, PRKACA, PSMA2, PTEN, PTPRA, PTPRS, RARB, RGPD6, RIPPLY1, RNF144A, ROCK2, RTN4R, SALL1, SCNN1A, SELENOS, SEMA6D, SKIL, SLA2, SLC22A14, SNRPA, SPHK1, TADA2B, TCF7, THBS2, THBS3, TNFRSF11A, TNFRSF18, TNFSF10, TP53, TP53I13, TRIM27, UGGT2, USP32, WDR35, ZEB1, ZSCAN10
Column: bt-30-1-98-supple2.xlsx-GO_BP-Unnamed_1128

Genes (80): ACTN2, ACVR1B, ADGRG1, AP1AR, ATOH8, AVPI1, BAX, BCR, BFSP2, BMP4, CASP3, CAV3, CD36, CD4, CEACAM1, CNOT9, DYRK4, EXOC1, FASTKD3, FZD5, GPT2, GRAP2, HMGN5, HVCN1, IFNK, IL17RB, IPO13, LRRC7, MAP2K5, MAPK3, MTA1, MTDH, NCF1, NCOR1, NCOR2, NDRG4, NOS1AP, NR2C1, NUP153, P4HTM, PANK4, PLAA, POLR2G, POU4F3, PPARA, PPP2R5B, PRKACB, PRKAR2B, PRKCH, PSMD13, PSME1, PTGFR, PTPN1, PTPRE, RARG, RFX3, RGPD2, RNF40, SCN1B, SCNN1B, SHC3, SLC12A2, SLC22A13, SLC4A10, SLC5A7, SNRPA1, SOCS5, SQSTM1, TBC1D3F, TBX20, TCF21, TCN1, TEX15, THBS4, TICRR, TNFRSF10B, TRIM46, TSPO, TYRO3, ZFYVE28
Column: bt-30-1-98-supple2.xlsx-GO_BP-Unnamed_1129

Genes (80): ACOD1, ACVR2B, ATRX, BAD, BCL6, BCL9, BIRC6, BTK, CASS4, CCL2, CCM2, CCNB1, CDKL1, CTIF, CYSTM1, DPM1, FTMT, IFT80, ISG15, IWS1, JPH3, LATS1, LMBRD1, LNX1, MAP2K6, MAPK7, MARF1, MED1, MTRF1, MUC16, NDUFAF7, NOLC1, NOX5, NR2C2, NRXN1, NUP93, OGFOD1, OR2B8, PLA2G4C, PLD1, PPARD, PPP2R5C, PRKCA, PRKCI, PSME2, PSMF1, PTGIS, PTPN3, PTPRK, PURB, RAPH1, RARRES2, RBX1, RGPD5, RNASE2, RPS6KB1, SCEL, SCNN1D, SEMA3B, SETD3, SFTPA1, SLAMF8, SLC7A14, SNRPB, SOX6, SYNGR1, TBC1D3, TCP1, TEX14, THPO, THY1, TMEM63A, TMUB2, UBA3, WNT4, XCL1, XPR1, ZC3H12A, ZNF587, ZNF649
Column: bt-30-1-98-supple2.xlsx-GO_BP-Unnamed_1130

Genes (81): ATP5IF1, BCL10, BDKRB1, BMP5, CCL3, CCNT1, CD3D, CEMIP, CSGALNACT1, DERL1, DNAJC10, DPM2, DRC9, DYNLT1, EDA2R, EDEM1, FNIP1, FRMPD3, FUZ, HAUS3, HCN2, HDAC8, HSP90B1, KEAP1, KIF17, KLF10, KLF4, L3MBTL4, LPXN, LRRC14, MACROH2A2, MAGED1, MANF, MAP2K7, MAPK11, NRP1, NUP155, PLD2, PLXNA3, POU5F1, PPARG, PPM1D, PPP2R5D, PRDM1, PRKACG, PRKD1, PSMA3, PSME1, PTH, PTPN2, PTPRN, PVR, RAB25, RB1, RDH16, RIOK2, RNASE3, RRN3, RSAD2, SCGB3A1, SCNN1G, SCO2, SETDB2, SFXN1, SLC7A2, SMO, SNRPB2, SPSB2, TBC1D3H, TCAF1, TCP11, TEX12, TIAM1, TMEM237, TNFRSF10A, TRIB3, TTYH1, UBA52, UQCC1, VAPB, ZCCHC9
Column: bt-30-1-98-supple2.xlsx-GO_BP-Unnamed_1131

Genes (79): ADI1, ARHGAP21, ARHGEF2, BAG6, BCR, BMP7, BUB1, C1QBP, CAMK1D, CCL2, CCND2, CD28, CD80, CUL7, CX3CL1, DDX60, EIF2AK2, EIF5B, EXOC4, FGF16, GARNL3, GDF15, GHDC, GUF1, HERPUD1, HOOK3, INO80, IQGAP1, KAT2B, KCNK6, KNSTRN, KRTAP1-5, MCTP2, MED1, METRN, MRS2, MYDGF, NCF1, NECTIN2, NLRP12, NOG, OGT, PAGR1, PIEZO1, PKIA, PLP2, PLPP1, PPM1F, PPP2R5E, PPP4R4, PRDM16, PRDX2, PRF1, PRKCQ, PRKCZ, PSMA4, PSME2, PTGS2, PTPN6, PTPRN2, RAB11FIP1, RAB39A, RBBP4, RETREG1, RITA1, RPS27A, RTN4R, SMC3, SNCA, SNRPC, TEX11, TIAM1, TRAM2, TRERF1, TRH, TRIP11, UBA52, UBB, VANGL2
Column: bt-30-1-98-supple2.xlsx-GO_BP-Unnamed_1132

Genes (80): AIMP1, ATP2C2, BMP6, BMPR1A, BOD1, CASP10, CASQ1, CCAR2, CCL3, CD40, CD86, CDK5R1, CDK5R2, CER1, EPPIN, ERBIN, FAM20A, FBXL15, FBXW7, GADD45GIP1, GSTO1, ICAM5, IL33R, JAGN1, KDM4D, KRTAP3-1, LMO3, LRRC4B, MAEL, MAPK10, NLRC4, NRP1, NUP93, OR2A4, PAF1, PLPP2, PLTP, PPP1R9A, PRDM14, PRKCB, PRKCE, PRL, PROK2, PSMA5, PTAFR, PTCH1, PTH, PTH1R, QRSL1, RAB11B, RBBP7, RGP1, RIC1, RIMS2, RPS27A, RRAD, RRN3, RUBCN, SDC2, SECISBP2, SKIC8, SLC5A7, SMPD3, SNRPD1, SOCS5, SOS1, SPTBN4, SYNGAP1, TDRD1, TEAD3, TEC, TIE1, TRPM2, TTC5, UBB, UBC, USP30, WFDC1, ZFAND6, ZSWIM4
Column: bt-30-1-98-supple2.xlsx-GO_BP-Unnamed_1133

Genes (77): ADGRE3, AIFM1, AIM2, AJUBA, BUB1B, CACNA2D3, CCK, CCND3, CCNT2, CD248, CD44, CDC73, CDK1, CFLAR, COA8, CPLANE1, CXCL12, DDI2, FERMT1, FOXRED1, GCM2, HDAC9, HERPUD1, HOMER3, IRX3, ITGB1BP1, KDM3A, KDM4A, KLHL22, KMT2C, KRTAP3-2, MESP1, NCK2, NKX1-1, NXT2, OSMR, OXSR1, PAXBP1, PDCD1LG2, PDGFC, PKIB, PLPP3, PLXNA1, POR, PPARA, PPP3CB, PRLR, PRNP, PSMA6, PTEN, PTPN11, PUM1, PXN, RBBP8, RNF128, ROBO1, ROCK1, RYK, SDC4, SLC24A3, SLC9A1, SLIT2, SNAI2, SNRPD2, SOS2, SPTLC3, SYNJ1, TFRC, TIMP2, TLN1, TRPM4, TSC1, TSPYL2, UBC, UBE2B, ZBED1, ZFYVE28
Column: bt-30-1-98-supple2.xlsx-GO_BP-Unnamed_1134

Genes (76): ACTG1, ADO, AXL, BCR, BLM, BMP5, BMP7, C1QBP, CACTIN, CCDC88A, CCK, CCNE2, CD177, CD9, CELSR1, CEP97, CHID1, CNNM2, CXCL12, FEV, FGF23, HAT1, HOMER2, HRH4, HSD17B6, IL27RA, ITLN1, KAT2B, KRT20, KRTAP9-2, LOXL3, LST1, LZTS2, MAP2K1, MYLK3, MYOCD, NTN1, PECR, PHACTR2, PIEZO2, PLXNA2, PPARD, PRC1, PRKAA1, PRKCZ, PRNP, PSMA7, PSMD6, PTGS2, PTPN12, PYCR1, RCC2, RCN3, RECK, RELCH, RNASEH2B, ROCK1, RTN2, RYR2, SECISBP2L, SNRPD3, SPHK1, SRC, SUSD2, SYNJ2BP, TERF1, TGFB1, TRIB3, TSC2, TSPOAP1, UBE2I, UCHL1, USP6NL, WDR1, WNT3A, ZNF300
Column: bt-30-1-98-supple2.xlsx-GO_BP-Unnamed_1135

Genes (79): ACVR2A, ADGRG1, AIM2, AKR1C3, AMIGO1, AREL1, ARFGAP2, ARHGEF2, BDKRB2, BDNF, BRSK1, CACTIN, CARMIL1, CASP6, CAT, CCNJL, CD53, CD74, CDH23, CDK5R1, CHD7, CHMP6, CLDN5, DHFR, DIRAS3, DMAP1, EIF4A3, GPR55, HOMER1, HS6ST1, KMT2E, MAP2K2, MEPCE, MRAP, MUL1, NDFIP1, NLE1, PER3, PLXNB1, POLR3D, PPARG, PRDM1, PRKAG1, PRKCD, PSMB1, PTPN6, PTPRC, PUM1, RCCD1, RFK, RIPOR2, RPL5, RPS6KA4, RTN4, RYR1, SELENOK, SELENOS, SENP7, SLC11A1, SLC23A2, SNRPE, SQSTM1, SRGAP2C, SST, STK32B, TESK1, TGFBR1, THEMIS2, TLR2, TRIM44, TRPM7, TRPV4, TSHB, UBE2L3, UCN, VPS18, YBX3, ZNF674, ZNRF1
Column: bt-30-1-98-supple2.xlsx-GO_BP-Unnamed_1136

Genes (81): ABCB11, ABHD13, ABLIM2, ACOT13, ACVR2B, AKAP6, ANGEL2, ATP5IF1, ATP6V1F, BAK1, BIRC6, BLOC1S5, BMP7, BMPR1A, CAMSAP3, CBX4, CD36, CD4, CDC16, CLTRN, CRACR2A, DDI2, DEF8, EXO1, HDAC4, HECTD3, HERPUD1, IFT140, IL36G, KRTAP9-3, LDB1, MAP2K3, MAP4K4, MATR3, MED1, MTA2, PAK5, PARD3, PER2, PLXNB3, PPP1R9A, PRKAB1, PRKAR1A, PRKG2, PTH, PTK2, PTPRE, RAC1, RAPGEF2, RASAL1, RNASEH2B, RNF111, RNF216, RPL26, RRAGD, RSAD1, RTP4, RXFP1, RYR2, S100A8, SCN3B, SET, SLC12A5, SLC23A1, SMG7, SNAI1, SNRPF, SPX, SSTR1, STYK1, TCTN1, TFAP2C, TGFBR2, TLR3, TNF, TNFSF18, TSHR, UBE2N, UCP2, WRNIP1, ZC4H2
Column: bt-30-1-98-supple2.xlsx-GO_BP-Unnamed_1137

Genes (80): ACVR1, ACVRL1, ADAMTSL4, ALS2, ATG5, BARX2, BMPR1B, CASQ2, CASR, CCND1, CCPG1, CD19, CDC20, CHFR, CHMP6, CNOT6, CPTP, CTIF, DEFA1B, ECHDC1, EIF2B4, EIF4A3, FBXL20, HECW2, IL26, IRF2BPL, KRTAP9-8, LARP6, LGMN, LRAT, LY6G6D, MAP2K5, MAPK1, MMP20, MTMR3, NCOA1, NDNF, NFKBID, NR2E1, NR2F2, PHACTR2, PICK1, PKMYT1, PLEKHG5, PML, PPP1R3B, PPP5C, PRKAA1, PRKAB2, PROX1, PSMB2, PSMF1, PTPN11, PTPRJ, RAC2, RCC2, RHBDD2, RIMS2, RPLP1, RRN3, RYR3, S100A7, S100A9, SCYL3, SLC12A6, SLX1A, SNCA, SNRPG, SPHK1, SSTR2, STRA6, TBC1D24, TCAF1, TET2, THBD, TNFAIP6, TNN, UBE2V1, UFD1, ZNF830
Column: bt-30-1-98-supple2.xlsx-GO_BP-Unnamed_1138

Genes (80): ADGRB1, AGPAT5, AHI1, ATP7A, BCL2, BMPR2, C1QA, CALR, CCNA2, CCNB1, CD38, CENPL, EIF2B3, FAT4, HAND1, HMGN3, IL32, IMPACT, KCNE2, KLF4, KRTAP17-1, LACRT, LRRC7, MAP2K6, MAPK1, MCPH1, METTL3, NCAPG2, NKX1-1, NLRP2, NOG, NR1H2, NSFL1C, NUP58, PAN2, PRKAA2, PRKAR1B, PRKCE, PSMB3, PTGS2, PTK2, PTPN1, PTPRO, RAF1, RAP2C, RASSF2, RELN, ROCK2, RPS2, S100A1, S100A8, S100B, SEMA7A, SFPQ, SFRP5, SLC22A11, SLC25A27, SLIT1, SLURP1, SNRPN, SNX6, SOCS1, SOD1, SPIRE2, SPOCK2, SSTR3, SUMO1, TGFB1, THBS1, TNFSF4, TNR, TTBK1, TUT7, UBL7, ULK2, USP2, USP53, ZFHX2, ZFYVE16, ZNF335
Column: bt-30-1-98-supple2.xlsx-GO_BP-Unnamed_1139

Genes (79): ACSS2, AJAP1, BCAP29, BCAS3, BIRC6, CASTOR2, CCNA1, CD36, CGGBP1, CHMP7, CLDN5, CNOT6, CORO1B, CUL3, CXCL14, DDIT4, DENND1A, DMRTA2, DUOX1, EIF2AK3, EIF2B2, EIF4A3, EXOSC5, FASTKD1, GCM2, GPR68, HAVCR2, HIF1AN, INSYN2A, KIF14, KL, KLK6, LATS1, LGMN, LIN28A, MAP2K7, MAP3K14, MSC, MTA3, NLGN2, P4HA2, PHYKPL, PIP5K1A, PRKAB1, PRKAR2A, PRKCG, PSMD6, PTPN13, PTPRR, QDPR, RAG1, RDX, RNLS, RPS3, S100A9, SALL1, SEMA3E, SERPINA6, SFI1, SFRP1, SLC4A7, SLC66A1, SLIT2, SLIT3, SMARCA1, SOD2, SON, SORT1, SPINK7, SSTR4, STRADB, TGFB2, THY1, TNXB, TOP6BL, TRIM44, UCN, VDAC2, WDR35
Column: bt-30-1-98-supple2.xlsx-GO_BP-Unnamed_1140

Genes (80): ACER3, ACOD1, AGBL4, ANKRD49, ATG13, BCAR1, BMPR2, BOK, CAMK2N1, CCNB1, CEMIP, CIPC, CMAS, CRLF1, E2F8, EIF2AK2, EIF2B5, FZD3, GRXCR2, HAND2, HDAC9, INAVA, IRS2, KEAP1, KIDINS220, LHX2, LURAP1, MAPK6, MAPK8, MKS1, NEUROG2, NHERF1, NPLOC4, NR1H2, PARD6G, POM121, PPP1R9B, PREX1, PRKACA, PSAP, PSMB4, PTK2, PTPRC, PTPRS, RAB13, RAP1A, RBM8A, REG1A, RNF111, RNF186, RPRM, RPS4X, RPS6KA5, RPTOR, S100A11, S100A6, SCARB2, SERPINB3, SFRP2, SLC4A8, SMARCA2, SOCS3, SPOCK2, SREBF1, SSTR5, TAGLN2, TBL1XR1, TGFB3, TIMP1, TMEM67, TNF, TPBG, TRIM11, UNC79, USP45, VHL, VPS11, WDR19, WNT3A, ZW10
Column: bt-30-1-98-supple2.xlsx-GO_BP-Unnamed_1141

Genes (78): ADIPOQ, APOBR, BAX, BRS3, BUB3, CAPRIN2, CCNA2, CCNT1, CD34, CNOT9, DGAT1, DISP3, DRGX, ENC1, EXOG, EZR, FBXO31, FCN3, GDF15, GPR65, HELZ, HLTF, HS6ST1, IL21, ITGB1BP1, ITM2C, KCNAB2, KCNT1, KLK10, LIME1, LXN, MAPK11, MAVS, MICALL2, NR1D1, PARD6B, PLOD3, PMPCB, PODXL, POLR3B, POU3F3, PPP1R26, PRDM16, PRKACB, PRKAR2B, PRNP, PSEN1, PTPRJ, RAD51, REG1B, RGP1, RIPOR2, RPS6KA5, RPS6KB1, S100A12, SCN1B, SCX, SELENOS, SLC22A23, SLC35C1, SOX15, SPTBN4, SRF, TENT5C, TET2, TGFBR1, TIMP2, TM9SF4, TNFAIP3, TNFRSF19, TPM1, UBA52, USP31, VANGL2, VAV1, VPS37B, WASF1, ZNRF3
Column: bt-30-1-98-supple2.xlsx-GO_BP-Unnamed_1142

Genes (80): ADAMTS12, AHI1, AKAP6, ARHGAP31, ATP5IF1, AURKB, B4GALT4, BARD1, BLTP1, CASZ1, CCNB1, CCND2, CD40, CHDH, CLMN, CRISP2, CYP26B1, DDO, EHMT1, G3BP2, GPRC5D, IFITM1, IFT80, ING3, LIN28A, LIPG, LRRC61, LZTS3, MAPK1, MAPK9, MED14, MRAP, NPEPPS, NUMBL, NXF3, PPP1R26, PRKACG, PRKCA, PRKCI, PSMB5, PTAFR, RAB40C, RAF1, RARA, RBM8A, RELA, RGS5, RNF150, RPS6KA4, RPS6KB2, S100A13, SCN1A, SCN2B, SCRT2, SEMA3F, SGK1, SH3RF1, SLC25A38, SMARCA4, SMC3, SPAG9, SPP1, SRPK1, SRSF2, SULT1A3, SYT13, TBC1D5, TENM3, TGFBR2, TLN1, TNFRSF1A, TREM2, TRIM39, TUBB6, UBB, USP15, VAV2, VPS4B, VSNL1, WFDC1
Column: bt-30-1-98-supple2.xlsx-GO_BP-Unnamed_1143

Genes (80): ACVRL1, ASAH2, ATG5, ATP6V1G1, B4GALT3, BBS2, BCAS3, BCHE, BYSL, CCNB2, CCND3, CD40LG, CDC27, CDH23, CLN6, COPS3, CSMD1, FBXO31, FTMT, GDF5, IL36G, IMPACT, IST1, KCTD17, KDM8, KIF2B, KLF4, LRIG2, LUC7L, MAP2K1, MAPK3, MAPKAPK2, MBD3L1, MTA2, NLN, NSD3, NXF2, OXSR1, PITPNM2, POLR3E, POU3F4, PPP1R15B, PRKCD, PRKD1, PSMB6, PTEN, PTN, PTPN11, PTPRR, RARG, REN, RPS9, S100P, SCN1B, SCN4B, SERINC1, SLITRK6, SMARCB1, SMPD3, SNX17, SRC, SRPK2, TENT4B, THRAP3, TIMELESS, TLR1, TMEM108, TMEM9B, TNFRSF1B, TNFSF18, TRAF6, TREM1, TRIM5, UBC, VCP, VPS4B, WDR48, WFS1, XCL2, ZNF622
Column: bt-30-1-98-supple2.xlsx-GO_BP-Unnamed_1144

Genes (79): ANKRD49, ATP5MF, B3GALT4, BAG4, BAX, BCCIP, BCL10, BFSP2, BHLHE40, BRCA1, CAPRIN2, CCNE2, CCNT2, CD14, CD47, CDC50A, CSPP1, CUL7, DHX38, DPH6, EIF2AK2, EPX, FBXO31, GFRA4, GPAM, GPR173, H1-10, HAND1, HECW2, HMGN3, IL26, JCAD, MAPK10, MASTL, MVP, MYPN, NKD1, NUP153, PDZD7, PINX1, POU4F1, PPT1, PRKCZ, PRODH, PSMB7, PTGER4, PTPN14, PTTG1, PYCR1, RANGAP1, RARRES2, RBM22, RELN, REST, RETN, ROCK2, RPS27A, RPTOR, SAA1, SCN2A, SCN5A, SFXN1, SH3GL1, SLC30A10, SOX17, SSB, STIM2, SYP, TH, TLR2, TP53BP1, TRAK2, TRIP6, UBE2D1, USP3, VDR, WNT1, YTHDF1, ZCCHC3
Column: bt-30-1-98-supple2.xlsx-GO_BP-Unnamed_1145

Genes (77): ACVR1, AJUBA, ASPDH, ATAT1, B3GALNT1, BARD1, BBS4, BCL2L1, BRAF, BRDT, CASZ1, CDC42BPG, CHD8, CTDSP1, CTTNBP2NL, DPP10, EIF2AK3, FCN3, GMFG, GPRC5A, H4C9, HACE1, INAVA, ISG15, KLF4, KYAT3, LAMTOR1, LHX2, MBD4, MED13, NAF1, NDC1, NEK11, NKD2, NSD1, P3H1, PIAS1, POLE4, POU4F2, PPP1R9B, PRKCE, PRKX, PRNP, PSAP, PSMA1, PSMB8, RAP1A, RB1, RXRA, SCN10A, SCN2B, SERPINB3, SFXN5, SH3RF1, SMARCC1, SMO, SOX18, SPCS2, SRGAP1, TAC1, TBX4, THBD, THRAP3, TLR3, TMEM79, TMPRSS3, TP73, TRMT10C, TRO, UBE2D3, VEGFA, VPS9D1, WASL, WNT5A, ZC3H14, ZEB2, ZNF830
Column: bt-30-1-98-supple2.xlsx-GO_BP-Unnamed_1146

Genes (75): ACTB, ADAMTS1, AXIN2, B3GALT2, BORA, CACTIN, CAV1, CDC34, CEACAM1, CHMP4C, CHRNA9, DDRGK1, DEGS1, DMAP1, DOK5, EPS8L2, FMN2, HAND2, HCN3, IKBKE, IKZF4, LACRT, LHX5, LMOD3, LPCAT1, MACROH2A1, MAP3K6, MBD2, MRAP, MYOCD, NR1H4, NSD3, ORMDL1, PIAS1, PIH1D1, POU4F3, PROX1, PSD, PSMA2, PSMB9, PSMD6, PTN, PTPN1, PURA, RANBP3, RAP1B, RBBP5, RHOJ, RYK, SCN3A, SCT, SEMA6D, SLF2, SLFN11, SNAP25, SOHLH2, SORBS2, STAT1, TACR2, TBC1D14, TBC1D23, THRA, TLR4, TMEM107, TOMM20, TPBG, TSC1, UBE2I, VAMP3, VLDLR, WDR35, WNT11, WNT3A, WNT4, ZFP36L1
Column: bt-30-1-98-supple2.xlsx-GO_BP-Unnamed_1147

Paper: PMC8724844 (part 129 of 138)
